Paper: PMC2575534 (part 1 of 3)
Gene lists read by software from the paper's tables and supplementary files (Rummagene). Names were converted to human gene symbols, whatever the organism studied; row order is not kept.

Column: bcr2120.nxml--UniGene_symbol
Caption: The Ox-E/ER gene signature (Table **3**)  Ox-E/ER gene signatureADCY1ATP2B4BCL2C6orf216CCDC2CDH18DOC1GALGPR30GULP1KIAA0470MACF1MTSS1MYRIPMYST4SEMA3DSGK3SHHSLC39A8SLC7A11SLC7A5SULF1SYT1ABCC3ABCC4AKR1B10ALDH1A3BATFC18orf1CENTD1CLDN1COTL1CTGFCXCR4CYP1A1DAB2EGR1EHFELF5EMP1FHL2GOSR2GPCR5AGPRC5AIGFBP5LAD1LMCD1LOC57228MALLMGLLPHLDA1PPP1R3CQKIRAB26RPIB9SBLFST6GALNAC5TAGLNTGFBITNFRSF12ATNFRSF21TRGC2///TRGV9///LOC442532///LOC442670///TARP
Genes (57): ABCC3, ABCC4, ADCY1, AKR1B10, ALDH1A3, ARAP2, ATP2B4, BATF, BCL2, CCN2, CDH18, CEP170, CLDN1, COTL1, CXCR4, CYP1A1, DAB2, EGR1, EHF, ELF5, EMP1, FHL2, GAL, GOSR2, GPER1, GPRC5A, GULP1, IFT74, IGFBP5, KAT6B, LAD1, LDLRAD4, LMCD1, MACF1, MALL, MGLL, MTSS1, MYRIP, PHLDA1, PPP1R3C, QKI, RAB26, RUNDC3B, SEMA3D, SGK3, SHH, SLC39A8, SLC7A11, SLC7A5, ST6GALNAC5, STON1, SULF1, SYT1, TAGLN, TGFBI, TNFRSF12A, TNFRSF21

Column: bcr2120-S3.xls-72h_E_Deprivation-Gene_Name
Caption: Relative to a recent microarray study of estrogen-treated MCF7 [29], only **3**  Additional file 3An Excel file providing a list of genes responsive to each of the eight different MCF7 treatment conditions (72 hours of estrogen [E] deprivation; 72 hours of ER-α siRNA knockdown; 8 hours of diamide; 8 hours H2O2 and 8 hours of menadione [K3]; 72 hours of ER-α siRNA and 8 hours diamide; 72 hours ER-α siRNA and 8 hours of H2O2; 72 hours of ER-α siRNA and 8 hours K3)  Click here for file
Genes (1866): A2M, AAAS, AAMDC, AARS1, ABAT, ABCB6, ABCC3, ABCC4, ABCC5, ABCE1, ABCG2, ABHD4, ABI1, ABLIM1, ABLIM3, ACAA1, ACAA2, ACACB, ACADL, ACADVL, ACAT2, ACIN1, ACKR3, ACOT13, ACOT7, ACOX1, ACOX3, ACP6, ACSL1, ACTA2, ACTR1B, ACTR3B, ACVR1, ACYP1, ACYP2, ADA, ADAM10, ADAM9, ADARB1, ADCY1, ADCY9, ADGRG1, ADGRG6, ADIRF, ADISSP, ADK, ADPRM, ADSL, AGL, AGO2, AGO3, AGPAT2, AGR2, AGRN, AHCTF1, AHNAK, AIMP2, AIRIM, AK1, AK2, AKAP1, AKAP12, AKAP17A, AKAP5, AKR1A1, AKR1B10, AKR1C1, AKR1C2, AKR1C3, ALAD, ALCAM, ALDH1A3, ALDH1B1, ALDH3B2, ALDH4A1, ALDH5A1, ALMS1, ALOX5, AMD1, AMIGO2, AMPH, ANK3, ANKEF1, ANKMY2, ANP32A, ANP32E, ANXA1, ANXA11, ANXA2, ANXA3, ANXA4, ANXA9, AOX1, AP1AR, AP2B1, APBB2, API5, APLP1, APMAP, APP, APPBP2, APPL2, AQP3, ARAP2, AREG, ARFGAP3, ARG2, ARHGAP19, ARHGAP29, ARHGDIB, ARHGEF10L, ARHGEF6, ARID5B, ARL3, ARL4C, ARL6IP5, ARMC7, ARMC9, ARRB1, ARSD, ARSJ, ASAH1, ASAP1, ASCL1, ASF1A, ASNS, ASPH, ASPM, ASTN2, ATAD2, ATAD5, ATG13, ATG14, ATOX1, ATP2A2, ATP2A3, ATP2B4, ATP5MC1, ATP6V0A4, ATP7A, ATP8A1, ATP8A2, ATP9A, ATRNL1, ATXN10, AURKA, AURKB, AUTS2, B3GALNT1, B3GNT3, B4GALNT1, B4GALT1, B4GALT4, BACE1, BACH1, BAG1, BAG2, BAIAP2, BAMBI, BARD1, BATF, BAZ1A, BAZ2B, BBLN, BBOF1, BBS1, BBS7, BCAM, BCAR3, BCAS1, BCAT2, BCKDHB, BCL2, BCL2L1, BCL3, BCL6, BCS1L, BDKRB2, BEX4, BFSP1, BHLHE40, BID, BIK, BIRC5, BLCAP, BLM, BLNK, BMERB1, BMP7, BMPR1B, BMS1, BNIP3L, BOP1, BRCA1, BRCA2, BRIP1, BRIX1, BSPRY, BTG1, BTG2, BUB1, BUB1B, BYSL, C14orf93, C17orf75, C1QBP, C1orf115, C1orf116, C2CD2, C3orf52, C6orf62, C9orf40, CA12, CA5B, CA8, CAB39, CAB39L, CABYR, CACFD1, CACNG4, CALCOCO1, CALCR, CALD1, CALML4, CALML5, CAMK2B, CAMK2G, CAMK2N1, CAMSAP2, CAPG, CAPN1, CAPN2, CASP8AP2, CAST, CAV1, CAV2, CAVIN1, CBLB, CBR4, CBX5, CCDC28A, CCDC59, CCN1, CCN2, CCNA2, CCNB1, CCNB2, CCNG2, CCP110, CCPG1, CD151, CD164, CD24, CD302, CD55, CD59, CDC14A, CDC14B, CDC20, CDC25A, CDC25B, CDC25C, CDC27, CDC42BPA, CDC42EP3, CDC45, CDC50A, CDC6, CDC7, CDCA3, CDCA8, CDH18, CDK10, CDK12, CDK14, CDK17, CDK5RAP2, CDKN1A, CDKN2B, CDKN3, CDT1, CDV3, CEACAM6, CEBPA, CENPA, CENPE, CENPF, CENPI, CENPM, CENPN, CENPQ, CEP170, CEP43, CEP55, CEP76, CEP97, CERS4, CFAP410, CFD, CFLAR, CHAF1A, CHAF1B, CHD1, CHD4, CHEK1, CHEK2, CHIC2, CHKA, CHKB, CHML, CHN1, CHPT1, CHST1, CHST11, CHUK, CIB1, CISD1, CISH, CIT, CITED2, CKAP5, CKS1B, CLASP1, CLASP2, CLCA2, CLDN1, CLDN4, CLDN9, CLEC7A, CLIC3, CLMN, CLN3, CLOCK, CLTB, CLU, CNGA1, CNOT9, CNP, COBL, COBLL1, COL18A1, COL4A5, COL5A1, COLEC12, COMMD8, COMT, COPS2, COPZ2, COQ3, CORO2A, COTL1, CP, CPAP, CPQ, CRABP2, CRAT, CRBN, CREB3L2, CREBZF, CREG1, CRIP1, CRIP2, CRISPLD2, CRLF3, CROT, CRYL1, CRYM, CSE1L, CSGALNACT1, CSGALNACT2, CSNK1A1, CSRP1, CST3, CST6, CSTA, CTDSP1, CTDSP2, CTDSPL, CTNNA3, CTNND1, CTNND2, CTNS, CTPS1, CTSA, CTSB, CTSF, CTSH, CUX1, CXADR, CXCL12, CXCR4, CYB5A, CYB5R1, CYBRD1, CYFIP2, CYP1A1, CYP1B1, CYP2C8, CYP2J2, CYP4B1, CYP51A1, CYRIA, DAB2, DACH1, DAP, DAPK1, DARS2, DAXX, DBI, DCK, DCLK1, DCLRE1A, DCPH1, DDAH2, DDIT4, DDR1, DDX10, DDX11, DDX21, DDX56, DELE1, DENND1A, DENND2D, DEPDC1, DERA, DGLUCY, DHCR24, DHFR, DHODH, DHRS2, DHRS3, DHRS7, DHTKD1, DHX30, DHX57, DHX9, DICER1, DIO1, DIO3, DIP2C, DIPK1A, DKK1, DLAT, DLGAP5, DLX2, DMD, DNA2, DNAJB2, DNAJB6, DNAJC12, DNAJC2, DNAJC4, DNAJC9, DNMT3B, DOCK4, DONSON, DOP1B, DPYD, DSCAM, DSCC1, DSN1, DTL, DTNA, DTX2, DTX4, DTYMK, DUSP10, DUSP2, DUSP22, DUSP4, DUSP7, DUT, DYNC1H1, E2F8, EAF2, ECE1, ECHDC2, ECT2, EDN1, EDN2, EDRF1, EEF1E1, EFCAB14, EFHD1, EFNA1, EFNB2, EFNB3, EGLN3, EGR1, EGR3, EHD1, EHD3, EHD4, EHF, EIF1AX, EIF2B3, EIF4A1, EIF5A, ELAPOR1, ELF3, ELF5, ELK3, ELOA, ELOVL2, ELP1, EML1, EML2, EMP1, EMP2, EMP3, ENC1, ENPP4, ENTPD3, ENTREP1, EPAS1, EPB41L4A, EPHA1, EPHA2, EPHA4, EPHB6, EPHX1, EPS15L1, EPS8L1, EPS8L2, ERAP1, ERBB2, ERBB3, ERBB4, ERMAP, ERMP1, ESF1, ESPL1, ETHE1, ETS2, EVA1B, EVL, EVPL, EXO1, EXOC7, EXOSC2, EXOSC8, EXOSC9, EYA2, EZH2, EZR, F11R, F2RL1, FA2H, FABP5, FADS3, FAM110B, FAM13A, FAM13B, FAM149B1, FAM216A, FAM234B, FANCG, FAR2, FARP1, FARP2, FBN1, FBP1, FBXO3, FBXO5, FEN1, FERMT1, FERRY3, FEZ1, FGF13, FGFR2, FGFR3, FHIT, FHL2, FIRRM, FKBP4, FKBP5, FLRT3, FMO5, FOS, FOXC1, FOXD1, FOXM1, FOXN3, FRAT1, FRAT2, FSCN1, FSD1, FUBP1, FUCA1, FXN, FXYD3, FYCO1, FYN, FZD5, GAA, GABARAPL1, GABBR2, GABPB2, GABRP, GADD45B, GAL, GALE, GALNT1, GALNT10, GALNT12, GALNT14, GALT, GAREM1, GARRE1, GART, GATM, GCA, GCFC2, GCH1, GCLC, GCN1, GDF15, GDPD3, GEMIN4, GEMIN6, GFRA1, GFRA3, GGA2, GGCX, GGH, GGPS1, GINS2, GINS4, GIPC1, GIT2, GJA1, GJB3, GLA, GLB1, GLRX, GLS, GLUD1, GLUD2, GLUL, GMNN, GNA14, GNAS, GNS, GOLGB1, GOLM1, GOSR2, GPATCH1, GPC1, GPD2, GPER1, GPM6B, GPN3, GPR107, GPR137B, GPR143, GPR87, GPRC5A, GRAMD2B, GRB7, GREB1, GRK4, GRN, GSN, GSTK1, GSTM1, GSTM2, GSTM3, GSTM4, GSTT1, GTF2F2, GTF2H2, GTF2IRD1, GTPBP3, GTPBP4, GTSE1, GULP1, H1-2, H2AC18, H2AC6, H2AC8, H2AX, H2BC21, H3C2, H3C6, H4C8, HADHB, HAUS5, HAUS6, HBP1, HCAR3, HCFC1, HCFC1R1, HECA, HELLS, HERC3, HERPUD1, HES1, HEXIM1, HEY1, HEY2, HILPDA, HIP1, HIP1R, HLA-DQB1, HLA-DRB1, HLA-E, HLTF, HMBS, HMGB2, HMGCL, HMGCS2, HMMR, HNMT, HNRNPA1, HNRNPA3, HNRNPD, HNRNPU, HOXA7, HOXB6, HOXC13, HOXC6, HRAS, HSD17B11, HSPA12A, HSPA13, HSPA14, HSPA4L, HSPA9, HSPB8, IARS1, ID1, ID4, IDH1, IDH2, IDS, IDUA, IER2, IFIH1, IFRD1, IFRD2, IFT20, IFT74, IGBP1, IGF1R, IGFBP3, IGFBP4, IGFBP5, IGFBP6, IL13RA1, IL17RC, IL1R1, IL1RAP, IL4R, ILF3, IMPACT, INAVA, INCENP, ING4, INPP5A, INSIG2, INSR, IPO4, IPO5, IQGAP1, IQSEC1, IRAK1BP1, IRF1, IRF9, ISOC2, ITGA6, ITGAV, ITGB3BP, ITGB5, ITGB6, ITM2C, ITPRID2, ITSN1, JAG1, JAK2, JMJD6, JUN, JUNB, KAT2B, KAT6B, KAZALD1, KCNG1, KCTD12, KCTD5, KCTD9, KDELR2, KDELR3, KDM5B, KHNYN, KHSRP, KIAA0319L, KIAA0513, KIAA0586, KIF11, KIF14, KIF15, KIF18A, KIF1B, KIF20A, KIF20B, KIF22, KIF23, KIF2A, KIF2C, KIF4A, KIFAP3, KIFC1, KIT, KITLG, KIZ, KLC1, KLF5, KLF6, KLF7, KLHDC2, KLHL2, KLHL24, KLHL7, KLK11, KLK6, KMT2A, KMT5A, KNTC1, KPNB1, KPTN, KRT17, KRT23, KRT4, KRT7, KRT86, L2HGDH, LAD1, LAMB2, LAMC1, LAMC2, LAMP1, LAMP2, LAMP3, LARP6, LARS2, LCN2, LCP1, LDLRAD4, LEF1, LEPR, LEPROT, LETMD1, LFNG, LGALS8, LHCGR, LHFPL2, LHPP, LIG1, LIG3, LIMA1, LIMK2, LIPA, LITAF, LMBRD1, LMCD1, LMNB1, LMNB2, LMO2, LMO4, LONP1, LONRF3, LPCAT3, LRP10, LRP12, LRP5, LRP8, LRRC1, LRRC40, LRRC41, LRRC49, LRRN2, LSM4, LTA4H, LTBP1, LTBP2, LUM, LXN, LY6D, LY6E, LY6G5C, LY6G6C, LYN, LYPD1, LYPD3, LZTFL1, MACF1, MACROH2A1, MAD2L1, MAF, MAFF, MAGED4, MAGEH1, MAK16, MALL, MAN1A2, MAN1C1, MAN2A1, MANBA, MANEA, MAOA, MAP2K6, MAP3K5, MAP3K9, MAPK10, MAPK1IP1L, MARCKS, MATN2, MB, MBOAT2, MBP, MBTPS2, MCAM, MCCC1, MCF2L, MCM10, MCM2, MCM3, MCM4, MCM5, MCM7, MDC1, MEAK7, MECOM, MED13L, MED27, MEF2B, MELK, MEN1, METTL1, METTL3, METTL4, MFSD1, MGLL, MGP, MICAL2, MICB, MID1, MIS12, MIS18A, MIS18BP1, MISP, MKI67, MLLT11, MLXIP, MME, MMP16, MNS1, MNX1, MPHOSPH9, MPI, MPZL2, MR1, MRGBP, MRPL12, MRPL24, MRPL35, MRPL39, MRPL42, MRPS12, MRPS30, MRTO4, MST1, MSTO1, MSX2, MTARC2, MTCL1, MTERF3, MTHFD1, MTMR4, MTMR9, MTSS1, MTUS1, MUC1, MVB12B, MVP, MXD4, MXI1, MXRA7, MYB, MYBL1, MYBL2, MYCBP2, MYCL, MYL5, MYLIP, MYO19, MYO1B, MYO1F, MYRIP, N4BP2L1, N4BP2L2, NAA15, NAAA, NAB1, NAGK, NANS, NAP1L2, NASP, NBR1, NCALD, NCAPD3, NCAPG2, NCAPH, NCS1, NCSTN, NDC1, NDC80, NDRG1, NDUFAF4, NDUFS1, NEBL, NEDD4L, NEDD9, NEIL3, NEK11, NEK2, NEK4, NEMF, NES, NFATC3, NFIC, NHERF1, NIP7, NIPAL3, NKTR, NME1, NMNAT2, NMU, NOC2L, NOC3L, NOLC1, NOP53, NOP56, NPAS2, NPDC1, NPEPPS, NPM1, NPR3, NPRL3, NPY1R, NPY5R, NQO1, NQO2, NRIP1, NRP1, NSD1, NSD2, NTAQ1, NUAK1, NUDT1, NUDT13, NUDT4, NUDT9, NUFIP1, NUP107, NUP155, NUP160, NUP188, NUP205, NUP210, NUP42, NUP43, NUP88, NUP93, NUP98, NUSAP1, NYNRIN, OAS1, OAZ3, OBSL1, ODC1, OGFRL1, OIP5, OLFML3, OPA1, OPN3, OPTN, ORC1, ORC5, ORC6, OSBPL1A, OSGEPL1, P2RX4, P2RY6, P3H2, PAAF1, PACRG, PAICS, PAK1IP1, PALM2AKAP2, PALMD, PANK4, PAPSS1, PAPSS2, PARP2, PARP8, PARVA, PASK, PAWR, PBK, PBX1, PBXIP1, PCBP2, PCDH9, PCDHA6, PCDHB8, PCLAF, PCLO, PCMTD2, PCNA, PCNX4, PCOLCE2, PCP4, PCSK1N, PCTP, PDCD11, PDCD2, PDCD4, PDCD5, PDE4D, PDE4DIP, PDE8B, PDE9A, PDGFC, PDK2, PDLIM1, PDLIM5, PDLIM7, PDS5A, PDSS1, PDXK, PDZK1, PEA15, PECR, PEG10, PELI1, PELI2, PEPD, PERP, PEX11A, PEX26, PFAS, PFDN2, PFKFB3, PFKP, PGAP6, PGM3, PGR, PGRMC2, PHACTR2, PHIP, PHLDA1, PHLDA3, PIEZO1, PIGK, PIK3C2B, PIK3R3, PIMREG, PIN1, PINK1, PIP5K1A, PIR, PKIG, PKM, PKMYT1, PKP1, PKP4, PLA2G10, PLA2G15, PLA2G4B, PLCH1, PLCL1, PLEKHA6, PLEKHB1, PLEKHF1, PLEKHF2, PLGRKT, PLK1, PLK2, PLK4, PLLP, PLOD3, PLPP2, PLPP3, PLS1, PLSCR4, PLXNB1, PLXNB2, PMAIP1, PMCH, PMEL, PMEPA1, PNMA2, PNRC1, PODXL, POGLUT2, POLA1, POLA2, POLD1, POLD4, POLE, POLE2, POLQ, POLR1G, POLR3F, POLR3K, PON3, POP1, POPDC3, PPARG, PPAT, PPFIA1, PPFIBP2, PPIC, PPIF, PPIH, PPL, PPM1E, PPOX, PPP1R13L, PPP1R2, PPP1R3C, PPP2R1B, PPP2R2B, PPP2R3A, PPP2R5C, PPP3CB, PRC1, PRIM1, PRIM2, PRKAA1, PRKAR2B, PRKCA, PRKCD, PRKCH, PRKCZ, PRKD1, PRKDC, PRMT2, PRMT5, PRNP, PROM1, PRP4K, PRPF3, PRPF4, PRPF8, PRPS1, PRR3, PRRG4, PRSS22, PRSS8, PSCA, PSD3, PSMA7, PSMB10, PSMB2, PSMC3IP, PSMD12, PSMG1, PSPH, PSRC1, PTBP2, PTCH1, PTGER2, PTGER4, PTGS1, PTK6, PTP4A1, PTP4A2, PTPN2, PTPRE, PTPRF, PTPRG, PTPRU, PTS, PTTG1, PUS1, PWP2, PXDC1, PXMP4, PXN, PZP, QKI, QTMAN, QTRT2, R3HDM1, RAB11A, RAB11FIP3, RAB15, RAB20, RAB25, RAB26, RAB27B, RAB30, RAB40B, RAB5B, RAB6B, RAB9A, RABGAP1L, RABGGTB, RABL6, RACGAP1, RAD51, RAD51AP1, RAD51B, RAD51C, RAD54B, RAD54L, RAI2, RALGAPA1, RALGPS1, RAMP1, RAPGEF2, RARA, RARG, RASGRP1, RASSF2, RBBP8, RBKS, RBL1, RBM14, RBM15, RBM25, RBM26, RBM28, RBMS1, RBPMS, RCAN1, RECQL, RECQL4, RECQL5, REEP1, REL, REPS2, RET, RETREG2, REXO2, RFC2, RFC3, RFC4, RFC5, RFTN1, RFWD3, RGCC, RGL1, RGS10, RGS16, RHBDF1, RHOBTB3, RHOC, RHOQ, RIF1, RIN2, RINT1, RIPK4, RIPPLY3, RLN2, RMC1, RMI1, RMND1, RNASE4, RNASEH1, RNASEH2A, RNASET2, RND1, RND3, RNF128, RNF13, RNF130, RNF144A, RNF170, RNF19A, RNF24, RNF40, RNGTT, RORA, RPL10, RPL31, RPL37A, RPL39L, RPP40, RPRD1A, RPS21, RPS6KA2, RRAS, RRM1, RRM2, RRP12, RRP15, RTN2, RUNDC3B, RUNX1, RUVBL1, RWDD2A, RXRA, S100A11, S100A13, S100A14, S100A2, S100A4, S100A6, S100P, SACM1L, SACS, SAMD4A, SAP30, SART3, SASH1, SAT1, SATB1, SAXO6, SBNO1, SCARB2, SCCPDH, SCD, SCHIP1, SCMH1, SCML1, SCML2, SCNN1A, SCP2, SCPEP1, SCRIB, SCUBE2, SDC1, SDC4, SDF2L1, SEC61A2, SEH1L, SELENBP1, SELENOP, SELL, SEMA3D, SEMA3E, SEMA4A, SEMA5A, SENP3, SERGEF, SERPINA1, SERPINA3, SERPINB1, SEZ6L2, SF3B3, SFPQ, SGCB, SGCG, SGK1, SGK3, SGMS1, SGPL1, SGSH, SGSM3, SH2D3A, SH2D4A, SH3BGRL, SH3BP4, SH3BP5, SH3GL3, SH3YL1, SHANK2, SHCBP1, SHH, SHMT2, SHROOM2, SIAH2, SIDT1, SIDT2, SIL1, SIM2, SIRT5, SIX2, SKA1, SKIL, SKP2, SLC11A2, SLC15A2, SLC16A1, SLC16A5, SLC16A6, SLC16A7, SLC17A5, SLC1A1, SLC22A4, SLC25A10, SLC25A13, SLC25A14, SLC25A15, SLC25A16, SLC25A32, SLC26A2, SLC27A6, SLC29A1, SLC29A3, SLC2A10, SLC2A6, SLC31A2, SLC35A1, SLC35A2, SLC35C1, SLC39A14, SLC39A6, SLC39A8, SLC3A2, SLC41A3, SLC6A14, SLC6A6, SLC7A11, SLC7A2, SLC7A5, SLCO4A1, SLIT1, SLIT2, SMAD3, SMARCA2, SMARCA4, SMC2, SMC3, SMC4, SMC6, SMCHD1, SMCO4, SMG1, SMIM8, SMN1, SMPD1, SMPDL3A, SMYD2, SNAI2, SNAP23, SNAPC3, SNCG, SNRNP200, SNRNP40, SNRPA, SNRPA1, SNX24, SON, SORL1, SOX3, SOX9, SPA17, SPAG5, SPANXC, SPATA20, SPC25, SPDEF, SPINT1, SPMAP2, SPRY1, SPSB3, SPTBN1, SQOR, SRI, SRM, SRRT, SRSF1, SRSF10, SRSF7, SSH3, SSPN, SSRP1, SSX2IP, ST3GAL1, ST3GAL4, ST3GAL5, ST6GAL1, ST6GALNAC2, ST6GALNAC5, ST7, STAG1, STAM, STARD13, STAT3, STAT4, STC1, STC2, STEAP3, STK17B, STK38, STMN1, STOM, STON1, STRN3, STS, STX5, SULF1, SULT2B1, SUN1, SUPV3L1, SUSD6, SUV39H1, SUV39H2, SYCP2, SYNCRIP, SYNGR1, SYNJ2, SYNM, SYPL1, SYT1, SYTL2, TACC1, TACC3, TACSTD2, TAF1A, TAF2, TAF5, TAGLN, TAGLN2, TANK, TAPBP, TAPBPL, TARS2, TASOR, TASOR2, TAX1BP1, TAX1BP3, TBC1D16, TBC1D2, TBC1D31, TBCE, TBL1X, TBX3, TCEA2, TCERG1, TCF7L1, TCOF1, TDG, TDRKH, TES, TESK2, TFAP2C, TFF1, TGFA, TGFB1I1, TGFB2, TGFBI, TGFBR2, TGIF2, TGM1, THADA, THBS1, THBS3, THEM6, THOC1, TIA1, TIMELESS, TIMM17A, TIMM44, TIMM8A, TIMP1, TIMP3, TK1, TLE2, TM4SF1, TM7SF2, TMBIM6, TMCC1, TMED3, TMEFF1, TMEM131L, TMEM164, TMEM183A, TMEM254, TMEM38B, TMEM43, TMEM50A, TMEM50B, TMEM53, TMEM59, TMEM80, TMEM97, TMPO, TMPRSS2, TMPRSS3, TMPRSS4, TNFAIP1, TNFAIP2, TNFAIP8, TNFRSF11B, TNFRSF12A, TNFRSF21, TNFSF15, TNS3, TOM1, TOM1L1, TOM1L2, TOMM40, TOP1, TOP2A, TOPBP1, TOX3, TPD52, TPD52L1, TPK1, TPM1, TPP1, TPTE, TPX2, TRA2B, TRAF4, TRAFD1, TRAK1, TRAM1, TRAM2, TRAPPC10, TRAPPC6A, TRIM2, TRIM36, TRIOBP, TRIP10, TRIP13, TRMT11, TRMU, TROAP, TRPM4, TRRAP, TSC22D3, TSKU, TSPAN1, TSPAN12, TSPAN15, TSPAN31, TSPAN5, TSPAN6, TSPO, TST, TTC13, TTC3, TTC9, TTF2, TTI1, TTK, TTLL1, TTYH1, TUBA1A, TUBA4A, TUBB, TUBB3, TUBB6, TUBG1, TUFT1, TUSC3, TXLNG, TXNIP, TXNRD3, TYMS, UBE2C, UBE2H, UBE2I, UBE2L6, UBE2O, UBE2S, UBR4, UBXN6, UCHL5, UCK2, UCP2, UGGT1, UGT1A6, UGT2B15, UNG, UNKL, UPK1A, UPK2, UPK3B, URB2, URI1, UROS, USP18, USP25, USP32, USP5, UST, UTP20, VAMP5, VARS1, VASH1, VCAN, VEGFC, VGLL1, VIPR1, VPS13A, VPS13C, VPS28, VPS54, VRK1, VRK3, VTCN1, WASL, WDHD1, WDR12, WDR13, WDR3, WDR43, WDR45, WDR62, WDR76, WIPF1, WIPI1, WIPI2, WNT4, WNT6, WNT7B, WRAP53, WSB1, WWC1, WWOX, XK, XPA, XPO1, XPO4, XPO6, XRCC2, XRCC4, YARS1, YBX2, YIPF1, YIPF2, YIPF3, YPEL5, YRDC, YWHAH, YWHAZ, ZBTB10, ZC3H7B, ZCCHC2, ZDHHC7, ZER1, ZFP36L1, ZFP36L2, ZFYVE26, ZKSCAN5, ZMAT3, ZMYM1, ZMYM6, ZMYND8, ZNF107, ZNF174, ZNF185, ZNF222, ZNF224, ZNF239, ZNF273, ZNF277, ZNF394, ZNF43, ZNF473, ZNF492, ZNF518A, ZNF587, ZNF606, ZNF711, ZNF91, ZNF93, ZPR1, ZWILCH, ZWINT

Column: bcr2120-S3.xls-72h_ER_KnockDown-Gene_Name
Genes (765): A2M, ABAT, ABCC3, ABCC4, ABCG1, ABLIM3, ACAA1, ACAA2, ACKR3, ACOT13, ACOX1, ACOX3, ACP6, ACSL1, ACYP2, ADA, ADCY1, ADIRF, ADPRM, AGL, AGR2, AK2, AKR1B10, AKR1C2, AKR1C3, ALAD, ALCAM, ALDH1A3, ALDH3B2, ALDH4A1, ALMS1, AMDHD2, AMIGO2, AMPH, ANP32E, ANXA11, ANXA4, ANXA9, AOX1, APLP1, APOBEC3B, APOE, APP, AQP3, ARAP2, ARFRP1, ARHGDIB, ARL4C, ARMC7, ARRB1, ARSJ, ASAH1, ASCL1, ASF1A, ASMTL, ATP2A3, ATP2B1, ATP2B4, ATP8A1, ATP8A2, ATP9A, AURKA, AUTS2, B3GALNT1, B4GALT1, B4GALT4, BACE1, BAIAP2, BAMBI, BATF, BAZ2B, BBLN, BBOF1, BBS1, BCAM, BCAR3, BCAS1, BCL2, BCL2L1, BCL3, BCL6, BDKRB2, BEX4, BHLHE40, BHLHE41, BID, BIK, BLNK, BMP7, BNIP3L, BRCA2, BTG1, BTG2, C14orf132, C17orf75, C1orf115, C2CD2, C3orf52, C6orf62, CA12, CA5B, CABYR, CALCR, CALD1, CALML5, CAMK2N1, CAPG, CAPN1, CAPN2, CAST, CCN2, CCNA2, CCNG2, CCP110, CD151, CD59, CDC42BPA, CDC42EP3, CDH18, CDKN2D, CEACAM6, CENPI, CENPQ, CEP170, CEP97, CERS4, CHKA, CHN1, CHST1, CISH, CLASP1, CLASP2, CLCA2, CLCN7, CLDN1, CLDN4, CLDN9, CLEC7A, CLIC3, CLMN, CLN3, CLU, CNOT1, COL18A1, COL5A1, COLEC12, COMMD8, COMT, CORO1A, CORO2A, COTL1, CP, CRABP2, CRAT, CREBZF, CRISPLD2, CROT, CRYL1, CRYM, CSAD, CSGALNACT1, CSGALNACT2, CST6, CSTA, CTDSP1, CTNNA3, CTNS, CTSA, CTSB, CTSH, CXADR, CXCL12, CXCR4, CYBRD1, CYP1A1, CYP4B1, DAB2, DACH1, DAPK1, DBP, DCLK1, DDAH2, DDIT4, DDX18, DENND2D, DEPDC1, DHRS2, DHRS3, DIO1, DIPK1A, DMD, DNA2, DNAJC12, DNASE2B, DOP1B, DPYD, DTX2, DUSP10, DUSP4, DYNC1H1, DZIP3, ECHDC2, EDN1, EDN2, EFHD1, EFNA1, EFNB2, EGLN3, EGR1, EGR3, EHF, EHHADH, EIF1AX, ELF3, ELF5, ELL3, ELOVL2, ELOVL4, ELOVL6, EMP1, ENC1, ENTPD3, EPAS1, EPB41L4A, EPHA2, EPHX1, EPS8L1, EPS8L2, ERBB2, ERBB3, ERMP1, ESPL1, ESR1, ETS2, EYA2, EZR, F2RL1, FAM110B, FAM13A, FAM234B, FBP1, FGF13, FGFR2, FGFR3, FHIT, FHL1, FHL2, FKBP4, FLVCR2, FMO5, FOS, FOXC1, FOXD1, FRAT1, FSCN1, FUBP1, FXYD3, FZD5, GABARAPL1, GABBR2, GADD45B, GAL, GALNT10, GALNT12, GALNT14, GAN, GAREM1, GATM, GCA, GCFC2, GDF15, GDPD3, GFRA1, GGCX, GGPS1, GINS4, GIPC1, GLS, GLUD1, GLUL, GNAS, GNS, GOLM1, GOSR2, GPATCH2L, GPC1, GPD2, GPER1, GPNMB, GPR137B, GPR143, GPRC5A, GPX3, GRAMD2B, GREB1, GRN, GSN, GSTM2, GSTM4, GTF2H2, GTSE1, GULP1, H1-0, HACL2, HBP1, HCAR3, HCFC1R1, HERPUD1, HES1, HEXIM1, HEY2, HILPDA, HK2, HLA-E, HMGCS2, HMMR, HMOX1, HNRNPA1, HNRNPA3, HNRNPD, HOXA7, HOXC13, HSD17B11, HSPA4L, HUWE1, IDE, IDS, IFT20, IFT74, IGF1R, IGFBP3, IGFBP5, IGFBP6, IL1R1, IL4R, ILF3, IMPA1, INAVA, INHBB, INSIG2, ITGA6, ITGB6, ITPRID2, ITSN1, ITSN2, JUN, JUNB, KAT2B, KAT6B, KCNG1, KCTD9, KHNYN, KIAA0513, KIAA0586, KIF1B, KITLG, KLC1, KLF4, KLF5, KLF6, KLHL24, KLK11, KLK6, KMO, KMT2A, KRT20, KRT23, KRT4, KRT7, KRT83, KRT86, LAD1, LAMC1, LAMP1, LARP6, LDLRAD4, LETMD1, LGALS8, LHFPL2, LHPP, LHX2, LIMA1, LIMK2, LIPA, LITAF, LMBRD1, LMCD1, LMO2, LMO3, LOXL1, LPCAT3, LPP, LRP12, LRRC49, LTBP1, LUM, LXN, LY6D, LY6E, LY6G6C, LYPD1, MACF1, MACROH2A1, MAD2L1, MAF, MAFF, MALL, MAN1C1, MANEA, MAOA, MAP3K1, MAP3K5, MAPK1IP1L, MB, MBD5, MBP, MBTPS2, MCCC1, MCOLN3, MDC1, MED13L, MEST, METTL4, MGLL, MGP, MICALL1, MID1, MKI67, MLLT11, MMP16, MPHOSPH9, MPZL2, MSRB2, MSX2, MT2A, MTMR4, MTSS1, MUC1, MXD4, MYB, MYBL1, MYCBP2, MYO1B, MYO1D, MYRIP, N4BP2L1, NAAA, NAGPA, NAP1L2, NDC1, NDRG1, NEB, NEBL, NECTIN3, NEDD4L, NEDD9, NEK4, NES, NEU1, NFKBIA, NIBAN1, NIPAL3, NMT2, NPC2, NPR3, NPY1R, NPY5R, NRIP1, OAS1, OGFRL1, OLFML3, OPA1, OPTN, ORC1, OSBPL1A, P3H2, PALMD, PAPSS2, PATZ1, PBX1, PBX3, PCBP2, PCOLCE2, PCP4, PCSK6, PDCD11, PDE3B, PDE8B, PDLIM1, PDXK, PEA15, PEG10, PEPD, PFKFB3, PGAP6, PGM3, PGR, PHKB, PHLDA1, PHLDA3, PIGK, PIK3R3, PINK1, PIR, PKP1, PKP4, PLA2G15, PLCL1, PLLP, PLPP1, PLPP2, PLPP3, PLSCR1, PLXNB2, PMEPA1, PODXL, PPARG, PPFIBP2, PPL, PPM1E, PPP1R3C, PPP2R2B, PRKCA, PRKCH, PRKDC, PRR3, PRRC2B, PRRC2C, PRRG4, PRSS8, PRUNE2, PSCA, PSMB10, PSRC1, PTBP2, PTGER2, PTGER4, PTPRE, PTPRG, PXMP4, PZP, QKI, RAB17, RAB20, RAB26, RAB27B, RAB29, RAB6B, RABGAP1L, RAD51AP1, RAD54L, RALGAPA1, RANBP6, RAP2C, RARG, RASGRP1, RCAN1, REEP5, RET, RFTN1, RGL1, RGS10, RHBDF1, RHOBTB3, RHOQ, RIPK4, RLN2, RNASE4, RNF128, RNF170, RNF19A, RO60, RPL10, RPRD1A, RPS6KA3, RRAGC, RRAGD, RRN3, RUNDC3B, RWDD2A, S100A13, S100A14, S100A4, S100A6, S100A9, S100P, SACS, SASH1, SAT1, SCARB2, SCCPDH, SCD, SCHIP1, SCNN1A, SCUBE2, SDC1, SDC2, SDC4, SEC14L1, SELENOP, SEMA3D, SEMA5A, SERPINB1, SF3B3, SFPQ, SGK1, SGK3, SGPL1, SH2D4A, SH3BGRL, SH3BP4, SH3GL3, SH3YL1, SHH, SHROOM2, SIAH2, SIGIRR, SIRAL2, SKP2, SLC11A2, SLC15A2, SLC16A1, SLC16A5, SLC16A7, SLC17A5, SLC1A1, SLC22A4, SLC25A16, SLC26A2, SLC29A3, SLC2A10, SLC2A6, SLC31A2, SLC39A6, SLC39A8, SLC6A14, SLC6A6, SLC7A11, SLC7A5, SLC9A2, SLIT1, SMAD3, SMCHD1, SMG1, SMPDL3A, SORL1, SOX3, SOX9, SPA17, SPAG5, SPDEF, SPHK1, SPINT1, SPMAP2, SPRY1, SPTBN1, SRI, SRSF1, SRSF7, ST3GAL1, ST3GAL5, ST6GALNAC2, ST6GALNAC5, STAT4, STC1, STEAP3, STK38, STON1, STRN3, STS, STX5, SULF1, SULT2B1, SYNE2, SYNGR1, SYT1, SYTL2, TACC1, TACSTD2, TAGLN, TAPBP, TASOR2, TBC1D2, TBC1D8, TBX3, TDG, TESK2, TFF2, TFPI, TGFA, TGFB2, TGFBI, THAP10, THBS1, THEM6, TIA1, TIMP3, TLE2, TM4SF1, TMED5, TMEFF1, TMPRSS2, TMPRSS3, TNFAIP2, TNFRSF11B, TNFRSF12A, TNFRSF21, TNFSF15, TNNT1, TNS3, TOX3, TPD52L1, TPK1, TRAK1, TRIM2, TRIM36, TSC22D3, TSKU, TSPAN1, TSPAN12, TSPAN5, TTC9, TTF2, TTYH1, TUBA1A, TXNIP, UAP1L1, UBE2L6, UBR4, UGT2B15, ULBP2, UNG, UPK1A, UPK2, UPK3B, UTP20, VAMP5, VARS1, VCAN, VGLL1, VPS13C, VTCN1, WDHD1, WDR37, WDR45, WIPF1, WIPI1, WNT4, WNT7B, WSB2, WWOX, XK, YLPM1, YPEL5, ZBTB10, ZC3H7B, ZDHHC7, ZFP36L2, ZMYM1, ZNF107, ZNF267, ZNF286A, ZNF394, ZNF492, ZNF557

Column: bcr2120-S3.xls-8h_Diamide-Gene_Name
Genes (208): ABCC3, ABCC4, ABCC6, ABCG1, ACTG2, ADCY1, ADORA2B, AKAP1, AKAP5, AKR1B10, AKR1C2, ALDH1A3, ALDH1B1, ALDH3A1, ANKRD10, ANKRD12, ANXA3, ARAP2, AREG, ARHGDIB, ASNS, ASPH, ATF2, ATP2B4, BATF, BAZ2B, BCL2, BCL6, BDH2, BLNK, CCN2, CCNE1, CCNG2, CDH18, CEP170, CHST7, CLDN1, CLEC7A, COL4A5, COTL1, CTNND2, CUTC, CXCR4, CYP1A1, CYP1B1, DAB2, DBP, DDIT4, DHRS2, DIAPH2, DKC1, DPH2, DTNA, DUSP10, DUSP3, DZIP3, ECHDC3, EGR1, EHF, ELF5, EMP1, ERBB4, FABP5, FAM216A, FAM86B1, FERMT1, FHL2, FJX1, FLVCR2, FOXN3, GADD45A, GAL, GALNT10, GLCE, GOSR2, GPER1, GPRC5A, GULP1, H3C10, HBP1, HMOX1, HNRNPD, HSPB8, IFT74, IFT81, IGFBP5, ITPR2, JAK2, KAT6B, KCNJ8, KCTD12, KLF9, KRT17, LAD1, LDLRAD4, LIAS, LMCD1, LMO3, LOXL1, LRBA, LRP1B, LRRC41, MACF1, MALL, MAOA, MAP2K6, MAPK10, MBNL2, MECOM, METTL1, MGLL, MLLT11, MPP3, MTSS1, MUC1, MYCBP2, MYO1E, MYRIP, N4BP2L2, NIPSNAP3B, NLE1, NOP16, NOP56, OVOL2, P3H2, PAPSS2, PATZ1, PCOLCE2, PDCD4, PDLIM7, PDSS1, PGAP1, PHLDA1, PIK3R3, PKIA, PLCH1, PLEKHA5, PLEKHB1, PMP22, PNRC1, POLR3G, PPAN, PPIF, PPP1R3C, PRKAG2, PTGER4, PVR, QKI, RAB26, RAB29, RAB32, RASGRP1, RBL2, RPL31, RRP12, RRP9, RRS1, RUNDC3B, SALL2, SAMD4A, SEMA3D, SFPQ, SGK3, SHH, SLC10A3, SLC24A3, SLC25A15, SLC27A2, SLC35E2B, SLC36A1, SLC39A8, SLC3A2, SLC7A11, SLC7A5, SLCO4C1, SMARCA1, SORT1, SPHK1, SREBF1, ST6GALNAC5, STON1, SULF1, SYT1, TAGLN, TFPI2, TGFBI, THBD, TIMP3, TJP3, TLCD3A, TNFRSF12A, TNFRSF21, TOE1, TRAF3, TRIM52, TRMT1, TSEN2, TXNRD1, UBE2G2, UGT1A6, VDR, VPS13C, WDR3, WIPF1, ZBTB10, ZMYND8, ZNF467, ZYX
